Source: Rummagene, which extracts columns of genes from supplementary tables. Genes are given as human symbols even where the study used another organism, and not in the table's order.

Genes (12): NFATC1 IL12RB1 LRRC4C GFPT1 CACHD1 GPR75-ASB3 CERS4 DOCK1 MAP6 ARNT2 LASP1 ATP9B
Column: pmed.1003451.s018.docx-0-Nearest_gene
Caption: SM C36:0 at LRRC4C, for SM C42:3 at MYRF, and for HexCer(d18:1/20:1) at ATP10D (**S8 Table**)  Characteristics of genetic instruments for sphingolipids.(DOCX)  Click here for additional data file

Genes (13): AMN1 MYRF ATP10D EMP1 CAMKMT PKNOX2 LHFPL4 LIPC PCDHGA12 NTM CDC14A GPR75-ASB3 PLGRKT
Column: pmed.1003451.s018.docx-1-Nearest_gene
Caption: SM C36:0 at LRRC4C, for SM C42:3 at MYRF, and for HexCer(d18:1/20:1) at ATP10D (**S8 Table**)  Characteristics of genetic instruments for sphingolipids.(DOCX)  Click here for additional data file

Paper: PMC7725305
